Paper: PMC13605784
Source: Rummagene, which extracts columns of genes from supplementary tables. Genes are given as human symbols even where the study used another organism, and not in the table's order.

Column: v1.xml-Table_2-Gene
Genes (8): APC ARID1A ERBB2 FBXW7 KRAS PIK3CA PTEN TP53

Column: v1.xml-Table_3-Gene
Genes (9): CXCL14 KRT20 MMP1 MMP12 MMP7 MTHFD1L MTHFD2 SELENBP1 SLC26A3
